Paper: PMC12865260
Source: Rummagene, which extracts columns of genes from supplementary tables. Genes are given as human symbols even where the study used another organism, and not in the table's order.

Column: PROT-94-853-s001.xlsx-S2-Table_S2_List_of_51_genes_shared_by_the_three_benign_deletion_classes
Genes (51): ERCC2, ADHFE1, SP100, CTNND1, RSPH10B2, MSI2, SLC35E1, AQP7, HEXA, FCHSD2, LMOD3, NFIX, HYOU1, ENOX1, MTCL2, TPK1, GGT7, DPP9, MTMR11, CDS2, RUFY2, PRPF3, URI1, STAU2, NPAS1, FRMPD1, NXF3, ANKAR, HEATR9, IYD, SYCE1, MAT2A, IL20RB, IL33R, NPRL2, KIF27, METTL3, UGT3A1, TSTD2, DNAJA3, SYNCRIP, PGM2, TP53, PIWIL4, SSH3, PSMD3, CARMIL3, ARHGAP6, FCHSD1, POGLUT3, RNF207

Column: PROT-94-853-s001.xlsx-S22-Unnamed_1
Genes (20): ABCB4, ACE, ABCD1, ABCA4, ACADVL, ABCA3, AAAS, ACADM, AARS1, ACTA1, AGXT, ABCA6, ABCA8, AAMDC, ABCC6, ABCA12, ABCA7, ACVRL1, AAK1, ABCB1
